Paper: PMC8597900
Source: Rummagene, which extracts columns of genes from supplementary tables. Genes are given as human symbols even where the study used another organism, and not in the table's order.

Column: Table_1.xls-Sheet1-gene
Caption: expressed between tumor and normal tissues (with the exception for NSUN3 and DNMT3A) ( **Supplementary Table 1**)  Differentially expressed genes screened and analyzed by the R package limma  Click here for additional data file
Genes (11): ALYREF, NSUN5, NSUN2, TET2, NSUN7, NSUN4, DNMT3B, DNMT1, NSUN6, NSUN3, DNMT3A

Column: Table_2.xls-Sheet1-gene
Caption: this study, p < 0.01 was selected as the criterion to screen 49 genes. **Supplementary Table 2**  Results of single factor survival analysis for the 49 genes  Click here for additional data file
Genes (36): RADX, RTN4RL2, NAPSA, RILPL1, PTGER1, SMOC1, TUB, CSF2, SPAG4, TONSL, TRIP13, TWIST1, LOC102724023, CEP72, SPMIP5, FRAS1, HHIPL1, REM2, EFCAB6, HSD17B14, MDGA1, IFITM10, MEGF8, VAMP8, ENTPD1, WDR62, TTK, LINGO4, MEIS1, EME1, MSX2, PRR7, HROB, SMIM10L2B, H4C16, GUCY2D
